Paper: PMC5223153
Gene lists read by software from the paper's tables and supplementary files (Rummagene). Names were converted to human gene symbols, whatever the organism studied; row order is not kept.

Column: bcj2016118a.nxml--Gene
Caption: IL12A, CCL2, LTA not correlated with the disease status according to Kruskal–Wallis ANOVA test (**Table 1**)  Univariate association of inflammatory genes with disease conditionsIL2IL6IL8IL10IL12AIL15IL17AEBI3CCL2CCL3CCL5LTALTBCSF2TNFAIFNGTGFB1RANKLVEGFANOS2
Genes (20): CSF2 LTB IL12A TNFSF11 LTA TGFB1 IL17A NOS2 VEGFA CCL5 EBI3 TNF IL10 IL2 IL15 IL6 IFNG CCL3 CCL2 CXCL8

Column: bcj2016118x2.docx-0-GENE; bcj2016118x4.docx-0-GENE
Caption: Click here for additional data file
Genes (19): LTB TNFSF11 IL10 IL12A LTA CXCL8 TNF IL17A TGFB1 CCL5 CCL2 IL6 IL15 EBI3 CCL3 CSF2 NOS2 IL2 VEGFA
